Source: Rummagene, which extracts columns of genes from supplementary tables. Genes are given as human symbols even where the study used another organism, and not in the table's order.

Genes (5): C2, C3, C4A, C5, C6
Column: ao0c05505.nxml--curve
Caption: under different pressure differences was fitted (Figure 6). The fitting equation is shown in **Table 1**  Fitting Equation of Law of Temperature Accumulation ChangeC1C2C3C4C5C6

Paper: PMC7818647
